Paper: PMC9161579
Gene lists read by software from the paper's tables and supplementary files (Rummagene). Names were converted to human gene symbols, whatever the organism studied; row order is not kept.

Column: 41016_2022_Article_282.nxml--Genes
Caption: fold change > 1.5 or < 0.67, of which 740 (77.8%) were upregulated and **2**  The top 5 upregulated and downregulated genes between the ruptured BAVM group and the un-ruptured BAVM groupHMOX1PLA2G7FUCA1ACP5IFI30PKHD1L1TNFSF18TMEM235TPH1CCL4L1
Genes (10): ACP5 CCL4L1 FUCA1 HMOX1 IFI30 PKHD1L1 PLA2G7 TMEM235 TNFSF18 TPH1
